Paper: PMC7077343
Gene lists read by software from the paper's tables and supplementary files (Rummagene). Names were converted to human gene symbols, whatever the organism studied; row order is not kept.

Column: fimmu-11-00358.nxml--Unnamed_0
Caption: frequencies in AH samples from BD and VKH patients compared with those from HC (**Table 3**)  Presence of cytokines in AH from BD patients, VKH patients and HCIL-1βIL-1raIL-2IL-4IL-5IL-6IL-7IL-8IL-9IL-10IL-12 (p70)IL-13IL-15IL-17AEotaxinBasic FGFG-CSFGM-CSFIFNγIP-10MCP-1MIP-1αMIP-1βPDGF-BBRANTESTNFαVEGF
Genes (15): CCL2, CCL5, CXCL10, IL10, IL13, IL15, IL17A, IL1RN, IL2, IL4, IL5, IL6, IL7, IL9, VEGFA
